Paper: PMC2613876
Gene lists read by software from the paper's tables and supplementary files (Rummagene). Names were converted to human gene symbols, whatever the organism studied; row order is not kept.

Column: 1756-0381-1-11.nxml--Cluster
Caption: not have common pathways in the KEGG pathway database [25] as shown in Table **4**  KEGG pathways for differentially expressed genesGABARAPL3PRKCEFVT1CBR3WARSPPP3CATJP2CTHGLO1PLAUPPAP2ATLR5OR5R1IFITM1PDGFA
Genes (6): GPANK1, PRB3, C6orf47, CLIC1, MSH5, BAG6

Column: 1756-0381-1-11.nxml--Gene
Genes (14): IFITM1, KDSR, PRKCE, CTH, PPP3CA, TLR5, WARS1, PLAU, PLPP1, PDGFA, CBR3, GLO1, TJP2, OR8U3
